Paper: PMC5528000
Gene lists read by software from the paper's tables and supplementary files (Rummagene). Names were converted to human gene symbols, whatever the organism studied; row order is not kept.

Column: v1.xml-Table_3-Gene_Symbol1
Genes (11): CD38, COTL1, FOLR1, HSPB1, EEF1A1, IFNA1, CXCL11, CXCL10, RPL3, OASL, LDHB
